Paper: PMC8259054
Source: Rummagene, which extracts columns of genes from supplementary tables. Genes are given as human symbols even where the study used another organism, and not in the table's order.

Column: v1.xml-Table_4-Biomarker
Genes (11): A2M ALB B2M CLU COL1A1 COL1A2 CP GAPDH HSP90AA1 SPARC VIM
